Paper: PMC10324248 (part 1 of 2)
Source: Rummagene, which extracts columns of genes from supplementary tables. Genes are given as human symbols even where the study used another organism, and not in the table's order.

Column: 13148_2023_1519_MOESM2_ESM.xlsx-Table_S1-Unnamed_3
Caption: tested for differentially methylated CpGs (DMC)s with prenatal THC exposure in each tissue using **2**  Additional file 2. Table S1. DMCs associated with prenatal THC exposure at FDR significance in one or more tissues; Table S2. DMRs associated with prenatal THC exposure at FDR significance in placenta; Table S3. MissMethyl FDR significant GO and KEGG Terms; Table S4. Summary of SFARI genes which overlap with THC DMC genes; Table S5. Significant eQTM for placental differentially expressed genes sorted by genomic coordinates using EPIC annotation; Table S6. Placental eQTM gene FDR significant GO Terms from STRINGdb
Genes (329): TRPS1, KRT81, DMXL2, KCNC1, DGKG, DMTN, TGM6, TULP1, UMOD, SPMIP6, DPP6, HTR1A, CDADC1, PCDHGC3, RXFP3, TRIB2, GPR4, UQCC1, ARHGAP26, TAL1, RAB37, FAT4, RNASE4, BRI3, KCNJ6, CLINT1, PCDHGA4, CAMTA1, ZIC4, MYEF2, GDAP1L1, SIAH3, OPCML, GRIK1, C10orf71, PAPPA, NOS1AP, CACNA1A, CSMD1, TIGD3, SLC19A3, IGSF11, CSMD2, ISOC2, KIRREL1, ME3, NSG1, MYO5B, TRIM10, NAGLU, CHAT, NTN1, AJAP1, GDF10, BCL9L, HAGHL, NKAIN2, UCKL1, SYNPR, LBX2, P3H2, ARHGEF17, RASL10B, CRACD, TOR2A, PLEKHG2, PTGDR, NRXN1, RBFOX1, LHX6, LDLRAD4, KRTCAP2, JAKMIP3, ADGRB3, PRKCE, ZNF565, NCOR2, TRPM8, ASIC2, KIF26A, TCF4, HELZ2, PHACTR4, SLC23A2, TLR10, TGIF1, ADAMTS19, USH2A, KRT8, NFIA, CAMK2N1, HOXD10, GFRA1, C6orf136, ZNF16, TRIM15, EREG, ADAMTS17, CYP7B1, FMN2, SOX5, ITGA8, PCDHB4, SCMH1, CDK15, PXDN, ILDR2, BABAM2, CNTN4, SIRAL2, MAP7D1, NOL4, HSPG2, CNTN5, ARTN, MTCL2, PROKR1, SYNJ2, RAPGEF1, FER, RTKN2, SKI, SLIT3, TRAPPC9, TBXAS1, PCDHA1, SLCO3A1, PHF24, GRM7, VGLL4, PCDHB13, ZIC1, ITIH2, PDE6B, PRR14, KAZALD1, DNAH11, ATP13A5, BMP2, EGFR, SIPA1L2, ZNF385D, ACVR1C, TSSK1B, SLC4A4, ST3GAL4, TEAD1, PTPRG, ANKRD13B, PSEN1, ABCC2, PHF19, FZD10, PITPNM1, SORBS2, TMEM217, MAGI2, CHD5, PCDHGB5, TMEM233, HOXA10, SLC10A6, CDH8, SLITRK1, PSORS1C1, PTPRN2, ZDHHC14, RASGRF1, TTN, LACTBL1, LNX1, ITGAL, FAM227B, SLC26A7, CACNG7, PCDH9, CIMIP2C, MEOX2, AUTS2, LAMA2, SHLD2, MEX3A, NSMAF, SHTN1, PAX3, DNAJA4, PEX39, PDE9A, PHOX2B, KIF2B, IFITM10, SLC25A25, EPHA10, LGR4, HLA-DMB, HTR6, NTHL1, MATN4, ARID5B, KCND3, PTPRS, SPRR2A, CPN1, SCARF1, C1QTNF2, INF2, EN1, BCL6, BAIAP2L1, MSH2, GALR1, TNR, PCDHGA8, GPR149, PDZRN4, HHLA1, UNC5D, EBF1, FLRT2, NUDT16, COLEC11, TACC2, RELN, MEGF10, ANGPT2, RP1, ANKRD50, MYO1F, CHRNA7, SLC12A4, TTC9, OSBPL6, RAB44, APPL2, PLD5, C1QL1, CTNNA2, MLLT1, PARG, PODNL1, SLC12A8, CTNNA3, SLC6A19, SYT10, SULT6B1, RECQL5, KCNK15, CAMKK2, BICD2, ARRDC4, CPAMD8, GPR150, NLRP4, MAPK8IP2, STAB2, BDNF, MYH3, RORB, HCLS1, TMEM151B, GTF3C5, FGF3, LINC02210-CRHR1, ZNF804B, PLK5, NAV3, ANKS1B, TMEM132E, DCC, LAMC2, PGPEP1, SBF2, NPAS4, MMP16, F13A1, DCAF4L2, PDE8B, TAAR5, SSBP3, ZC3H12A, GTF2IRD2, RPH3A, CACNG4, TMEM63B, APBB2, HOXD11, LTBP4, USP29, EPX, SORCS3, DAB2IP, ZNF516, TRIM68, SLC9A9, RIMBP2, RUNX2, GNA14, MAJIN, NCAM1, CNTN6, TTLL2, CYP11A1, CUX2, CACNA1E, HOXC4, LHFPL6, FOXC2, DUSP6, LMX1B, EMX2, MACF1, SDR42E1, XPO6, GABBR1, TXNL4B, MAST4, LINGO3, NADK, GRK3, SLCO5A1, FAM227A, GCM1, GSDMD, TBC1D24, PRDM16, TMEM108, CHRM3, IQGAP2, KCNAB2

Column: 13148_2023_1519_MOESM2_ESM.xlsx-Table_S1-Unnamed_4
Genes (448): CNTN4, SCARF1, DUSP6, TMTC1, SLC25A25, NAGLU, EPHA10, MMP16, GRK3, ADAMTS19, OR2K2, LMX1B, ZNF804B, TGIF1, KIRREL1, TRAPPC9, RXFP3, PCDHB13, CSMD1, DNER, TOR2A, CDH8, HAND1, NSMAF, SRSF4, SLC19A3, F13A1, MATN4, TRIB2, PDE9A, DGKG, PMAIP1, DMTN, GDAP1L1, MYO1F, SYNPR, PAX2, ASIC2, TXNL4B, BICD2, PODNL1, NCAM1, FEZF2, RBFOX1, AJAP1, SDR42E1, RP1, C1QL1, FGF7, SLITRK1, FOXF2, TMEM217, TTC34, NFIA, MEX3A, APBB2, PCDH9, SKI, SSBP3, MYT1L, ARHGEF17, SPRY2, KCNJ6, PLK5, VWA3A, COLEC11, TBC1D24, SMIM43, MEGF10, GABBR1, NKAIN2, SMIM21, TBXAS1, ANKRD50, ANKRD13B, MEOX2, IKZF1, CACNA2D1, TTN, PTPRN2, KCNC1, PDE6B, PARG, STMND1, LDLRAD4, OPCML, CNOT11, FKBP5, KRT8, SCGB1D4, EVX1, GRIK1, RAPGEF1, RAB44, TLR10, NUDT16, ZNF16, HOXA10, PXDN, INF2, TRIM15, USH2A, ARHGAP26, PROKR1, LBX1, XPO6, CAMTA1, EN1, NLRP4, PTGDR, EOMES, TTC9, POSTN, SLCO5A1, BCL6, CTNNA2, JAKMIP3, MCTP2, SUPT3H, ME3, FER, FOXC2, DLX4, ANKS1B, TNFRSF11B, CYP4F8, MYH3, BMP2, NCOR2, PHF24, APPL2, FRS3, FZD10, ADGRL2, NSG1, AUTS2, ASS1, ADAMTS17, IQANK1, SCMH1, C1QTNF2, HES5, TBX18, PRMT3, CORO1C, PSEN1, CAMKK2, ELAVL2, CTNNA3, NKX6-1, PCDHA1, CD40, GFOD1, ADGRL1, SIAH3, KCNG2, ITIH2, SORCS3, BRI3, TNR, RTKN2, TIGD3, PEX39, ST3GAL4, UMOD, VGLL4, LNX1, USP29, NTN1, CIMIP2C, HOXD11, FHIT, CCDC196, MAST4, TBC1D30, TCF7L1, HTR1D, KAZALD1, NTHL1, TAL1, ZNF23, SP5, NKX2-2, BCL9L, NCOA7, FER1L6, CLINT1, DCC, SLC23A2, DPP6, ISOC2, TRIM46, C10orf71, RORB, CRIPT, SLC9A9, CRHR1, PDE8B, THSD7B, PCDHB4, CRYBG2, KLF6, RORA, EMX2, CACNG7, NRXN1, ARID5B, CNTN5, SLCO3A1, CFAP161, TANC2, GTF2IRD2, GDF5, TRPS1, MAJIN, KCNK15, TRIM68, MSH2, LHX5, CHD5, CPO, TMEM233, FST, HTR1A, GNA14, SKAP2, TSPAN17, FERD3L, DLK1, OPA3, DGKB, PHOX2B, MAP7D1, SPMIP6, CACNG4, MACF1, TGM6, SKOR1, CPN1, LBX2, INSYN1, IL6ST, DMXL2, NPAS4, RNASE4, ILDR2, STAB2, CRACD, CDADC1, DNAJA4, GRIK4, CDHR3, HOXC4, FMN2, MRM1, SLC6A19, PTPRG, HHLA1, PAPPA, CDK15, LTBP4, ITGA8, ZNF512B, GALR1, MTCL2, CAMK2N1, HSPG2, BARHL2, RUNX2, JUP, EPX, PEX2, NOS1AP, ADGRB3, CSMD2, SYT10, PRKCE, RASGRF1, HCLS1, RIMBP2, ARHGAP22, TEAD1, ZDHHC14, DAB2IP, GFRA1, BAIAP2L1, GRM7, RPH3A, BASP1, CNTNAP2, RELN, LAMC2, ZC3H12A, KRT86, RECQL5, DLEU7, CHRM3, SLIT3, SORL1, SYT8, IQGAP2, HTR6, ZIC1, PITPNM1, PLEKHG6, PTPRS, NADK, ERRFI1, PHF19, SLC12A8, ZNF565, IGSF11, PGPEP1, OSBPL6, IER3, IRX4, ADGRD1, SBF2, ZMAT4, SOX5, RAB37, LRRC28, TSSK1B, PCDHGA8, EGFR, ATP13A5, ARHGEF19, GATA6, CHRNA7, LAMA2, GDF10, MYEF2, SCN10A, ETS1, ZNF385D, TCF4, ZNF516, UNC5D, CACNA1A, ZNF536, GLUD1, ASCL1, DCAF4L2, GSDMD, LGR4, ACVR1C, CACNA1E, GPR149, KCNAB2, CPAMD8, HS3ST5, FGF3, RASL10B, TRPM8, CIMIP1, FTCDNL1, PHACTR4, FAM227A, LINGO3, MAGI2, SIRAL2, TTC8, NBPF20, MLLT1, FASTKD2, FOLR3, NEUROD1, PRR14, GTF3C5, SPRR2A, DNAH11, PRDM16, TACC2, HLA-DMB, SLC26A7, PDZRN4, MOB2, HMGA2, P3H2, SLC12A4, OR4E2, SIPA1L2, ZIC4, FLRT2, LHFPL6, ZDHHC18, ARRDC4, KIF26A, SYNJ2, HAGHL, MCPH1, CPOX, SULT6B1, SLC18A3, C6orf136, REEP3, BIN1, ITGAL, MAPK8IP2, CYP7B1, TRIM10, CNTN6, PAX9, BHLHE40, NOL4, FAT4, EBF1, TULP1, TMEM63B, MN1, HELZ2, BDNF, MYO5B, TMEM132E, ABCC2, SLC10A6, GCM1, HOXD10, TAAR5, SLC4A4, DICER1, ISL1, SORBS2, RNF185, ARTN, EREG, SHTN1, RDH14, PTCH1, TMEM151B, RBBP6, PLEKHG2, CUX2, TMEM108, PSORS1C2, NAV3, LHX6, KIF2B, MGMT, TEX46, KCND3, MSRB2, GPR150, TTLL2, CYP11A1, PAX3, PLD5, BABAM2

Column: 13148_2023_1519_MOESM2_ESM.xlsx-Table_S2-Unnamed_12
Genes (241): PRKCE, ZNF608, MIB2, PTPN7, MAFK, KIFC3, EPHA10, FGFR4, MACF1, RNF39, SPON1, DUSP6, SLIT3, SLCO3A1, NOSTRIN, PURA, TRPC3, NPR3, GNA14, FLRT2, ZNF512B, NRTN, LINGO3, TGM6, ARPP21, CARD11, GFRA2, WNT6, FGF12, CFAP46, ST3GAL4, CADPS, PLEKHG5, VSX2, NR3C1, SPOCK2, HAGHL, PTP4A3, PRPSAP2, RASIP1, MEOX2, BCL6, PAX6, NECTIN4, RASL10B, GNAS, ADGRB3, MAFB, KRT86, TRIM15, KCNAB2, MYO18B, SLCO2A1, SLC4A2, CRACD, DIPK1A, MRPL23, VPS13D, ONECUT2, LTBP4, KCNQ1, FOXC2, HSH2D, SLC1A2, EN1, DLG4, HOXD10, RP1, PGBD5, SLITRK1, PRDM6, SYT10, CUX2, TULP1, GALR1, TNXB, CMTM7, PTPRE, SP5, SDR42E1, SMG6, HCLS1, DGKG, PIP4K2A, MPZL2, KCNK15, PODNL1, ADAMTS17, LBX2, TMEFF2, NTHL1, DENND2B, TMEM151B, KCNC1, FAM227A, LRRC49, PTGDR, KCNA1, GABRA1, TRMT1, ADAMTS15, KRT8, TOR4A, DPP7, RXFP3, TP73, BAIAP2L1, LSAMP, MLLT1, CIB3, USP29, RUNX3, ITIH2, PRSS50, MEGF10, NRXN1, KCNK9, PDE8B, SCAND3, WFIKKN1, NFE2L1, ZIC1, TRIB2, CSMD2, SH3PXD2A, MKLN1, HSPG2, DGKB, TGFBR3L, LTB, SPEG, ZEB2, GCM1, LMX1B, IRX5, GRIK4, ILDR2, GLT8D2, ABLIM3, ESRRG, TRAF3, GDAP1L1, TIGD3, ISOC2, IFFO1, MPPED1, ELMO3, SLC23A2, TMEM132E, KCNT1, HPSE2, TACC2, LAMA2, CAMKK2, SYNJ2, C1QL4, AJAP1, FEZF1, SIAH3, PDE1B, TCF4, MYO1F, KIF2B, SLC26A7, ARHGEF17, GABBR1, EPX, PTPRS, PROKR1, CLDN10, FGF10, SORCS3, EPM2AIP1, WNT1, PLXNA4, BMP2, ZNF385D, COL12A1, ACVR1C, PAX7, MKRN2OS, CSTPP1, SALL3, BLCAP, GRM7, SLC6A19, LVRN, DPP6, F13A1, PTPRN2, TRPM8, CRYBG2, WNT7A, CSMD1, KDM2B, TIAM2, SPMIP6, ITGB4, GRM3, SRRM4, ARTN, ADCY3, CAMK2D, TTBK1, RORB, MEX3A, DCC, C1QL1, KANK2, ZNRF3, DCAF4L2, TENM2, HLA-DOA, IQSEC1, GPR149, LHX6, GABRA6, ENTREP2, ZC3H12A, CDADC1, MAP1LC3B2, MEIS2, PRDM16, MAST4, PDE4D, DOCK4, OBSCN, ADRA1B, ELAVL2, SKI, PSD3, JMJD1C, UMOD, SLC11A1, SIRAL2, ADGRB1, CDH13, DIXDC1, CNTN4, HTR6, EPHB6

Column: 13148_2023_1519_MOESM2_ESM.xlsx-Table_S4-Summary_of_SFARI_genes_which_overlap_with_THC_DMC_genes_p_0_05
Genes (788): PCDHA1, SLC27A4, LEO1, ZNF713, TRRAP, CDK13, NACC1, SUPT16H, CACNA2D1, UBE3C, PAH, TRIM23, RASSF5, KATNAL2, HNRNPD, TERB2, MAPK8IP1, PACS2, PCDH9, FOXP2, TBL1XR1, WDR26, ACTB, CAMK2A, SLC1A1, ZNF462, CIC, CHRNB3, TAF6, MEGF10, MUC4, GBE1, PHIP, PPP5C, ADNP, PCDHA9, CMIP, FBXO11, EEF1A2, NCKAP5, TLK2, POMT1, MYO5A, TCF4, EXOC5, DOCK8, RIT2, BCL11A, TET3, SMC3, RIMS2, SASH1, EPHB2, TECTA, TM9SF4, TSPAN4, SHANK3, KCNK7, FBXO40, PER1, NINL, PITX1, CDH8, DPP4, SLC24A2, GNAS, ANKS1B, CHRM3, CHD3, NIPA1, PAX5, MSX2, NLGN2, SETD2, ZNF804A, LRRC4, CARD11, DOCK1, AGO4, TNRC6C, SLC9A9, MCM6, MEMO1, HOMER1, DHX30, NRP2, IL1R2, SOX5, LNPK, KIF13B, FGFR1, HERC2, JMJD1C, RPS6KA2, THBS1, HCN1, CIB2, SCN4A, GDA, GALNT10, ETFB, RAB2A, ADK, TBR1, SYN2, MYLK, GPC6, CACNA1G, HIVEP3, SKI, CIMAP1D, PRICKLE1, DPYD, ITSN1, AMT, EXOC6, SPAST, CREBBP, GABBR2, DMWD, CAPRIN1, PSD3, RAD21L1, ZNF385B, TSLIG3C, KDM5B, DVL3, CELF4, NTNG1, MYO1E, SIK1, TSC1, KMT5B, ADSL, KIF1A, CHD7, NSD2, EPPK1, DLG1, WWOX, HMGN1, HNRNPR, CLIP2, EXOC6B, PXDN, ITPR1, HNRNPU, GNAI1, AUTS2, NCOR1, BICDL1, NUAK1, ANXA1, TAOK2, PACS1, CGNL1, CDH22, OXTR, SETDB2, NCKAP1, GRIN1, SORCS3, NFIA, SCN1A, OXT, GIGYF2, PTPN11, UBE2H, SLC22A15, ERG, BCAS1, UPF2, ARID1B, KDM4C, EFR3A, HNRNPUL2, DPYSL2, CELF6, GALNT13, GPR37, AHNAK, LAMA1, MBD1, HLA-G, SETBP1, USP45, NF1, WASF1, FGF14, TNS2, CHRNA7, EBF3, NRCAM, TNRC6B, GRIP1, APH1A, MARK1, FHIT, SDC2, DYNC1H1, ZBTB7A, DLGAP3, HERC1, RBM27, TSHZ3, AKAP9, KIAA1586, SLC45A1, CNTN6, CNTNAP4, NFIX, KAT6B, ZBTB16, GABRG3, DRD1, AVPR1B, KDM4B, HACE1, STXBP5, EP400, SYT1, KDM6B, SPTBN1, ESR2, PRKD1, THRA, PTPN4, UNC13A, GRIA2, CHMP1A, CACNA1I, UNC5D, PCDH10, RNF25, SIN3B, DLX3, VPS13B, WWP1, ALDH1A3, SPP2, NOVA2, PAK2, ZNF292, SLC29A4, SMURF1, KCND3, ST7, DPYSL3, LEP, TPO, AGO3, FOXG1, PEBP4, SYNGAP1, TMEM134, ARHGAP32, PPM1D, RANBP17, MDGA2, MEIS2, NEO1, SLITRK5, BAZ2B, CUX2, OR2M4, MSANTD2, SND1, PAK1, LAMB1, GALNT14, RIMS1, EP300, DIP2C, BRSK2, PHF2, KCNQ3, SCFD2, TM4SF19, SRCAP, ATP10A, SLC25A39, WDFY3, KATNAL1, SGSM3, PRUNE2, DAPP1, ARID2, CECR2, PTPRC, KCNS3, TCF7L2, FBRSL1, DDX23, SERPINE1, KRT26, WNT1, CNR1, XPC, POMGNT1, GABRA4, SRSF11, POU3F3, ANK2, ELAVL2, MED13, GPR85, SYCE1, ASH1L, STXBP1, DAGLA, UBR5, CAMK2B, SRGAP3, TBC1D31, CPEB4, DLGAP2, NRXN1, SLC25A12, CCDC88C, DSCAM, ATP1A3, EIF4G1, DYDC2, VWA7, PAFAH1B2, ZMIZ1, NAALADL2, PCDH15, LRP1, HNRNPK, CADPS2, DHCR7, GRIK2, SOX6, ZNF517, TBC1D23, TERF2, PDE1C, PPP1R1B, PDCD1, BICRA, OTUD7A, IMMP2L, ACHE, SCAF4, CYFIP1, SLC25A27, NUP133, BTRC, RHEB, PLCB1, CMPK2, LRRC1, SBF1, WDFY4, DOCK4, YWHAE, USH2A, SNX14, MEF2C, KCNMA1, DLX2, PTK7, PRR12, ROBO2, MAPK3, SYNE1, PTPRB, GRID2IP, SENP1, RERE, CNOT3, STX1A, POGZ, KCNB1, CDC42BPB, ZSWIM6, TRIO, CDH11, MAPT, SCN2A, IQGAP3, PBX1, TAF1C, GPHN, GAS2, KCND2, ANKRD11, ZFYVE26, HYDIN, NAV2, CELF2, MYT1L, WAC, RAI1, ACE, FOXP1, MNT, CACNA2D3, CUL3, SMARCA2, NR3C2, PAX6, KCNJ15, P2RX5, ZNF827, CASZ1, CYP27A1, SHANK2, DLGAP1, INPP1, LRP2, CCNG1, BTAF1, PRKN, TRAPPC9, MFRP, HOXA1, GLIS1, TRPM1, PHF12, APBA2, PATJ, GRM7, CSDE1, SET, ZMYND8, RALGAPB, CTCF, PIK3R2, NR4A2, GRIK4, XPO1, MACROD2, LZTR1, PDK2, HSD11B1, GIGYF1, ALDH5A1, NTRK2, PPFIA1, UBR1, DYRK1A, GUCY1A2, ADCY3, ZC3H11A, MRTFB, YWHAG, HECW2, MAGEL2, NTNG2, MET, SPEN, PTDSS1, RBFOX1, DDHD2, TRPC6, MIB1, DISC1, NPAS2, KDM3B, CNTN4, KCNA2, CSMD1, PIK3CG, POLR3A, TTN, DST, PCCA, YY1, GRIN2B, ENPP1, CACNA1H, KRR1, EMSY, ASB14, KNG1, HDAC4, SCN8A, SLC38A10, ERBIN, JARID2, FGA, LDLR, HTR1B, SCN9A, PLXNA4, CNTN3, RORA, ZNF18, CTTNBP2, AVPR1A, GABRB2, MEGF11, KIF5C, ZC3H4, ITGB3, DNMT3A, ASXL3, GPD2, ASAP2, TFB2M, CCNK, SYNCRIP, POT1, SLC7A7, SMARCA4, EXT1, KANSL1, KDM5A, FBN1, ARNT2, ESRRB, LRFN5, KIRREL3, RAB11FIP5, FABP5, HECTD4, DIP2A, UNC80, NR1D1, SAMD11, HNRNPF, PLN, MYH10, MYO9B, SETDB1, KCNJ10, DLG2, CHD8, GFAP, KMT2A, UBE3A, SETD1A, CLN8, NR2F1, ATP1A1, CADPS, SOS2, TBC1D5, NKX2-2, KIAA0232, CADM1, NXF1, TAOK1, SYNJ1, CX3CR1, NRXN3, PRKCB, AGAP1, HLA-B, CDK19, BRCA2, NCOA1, NRXN2, ZBTB20, SMARCC2, PRKD2, BRAF, MBD5, ICA1, SATB1, SIN3A, POLA2, KDM1B, CNTNAP2, SLC4A10, VAMP2, CACNB2, USP7, PRPF39, DRD3, SF3B1, DCC, SLC6A1, AGBL4, APBB1, KMT2E, SLCO1B3, CDH10, DUSP15, ABCA7, PTGS2, CLASP1, MED12L, NDUFA5, SNTG2, KIZ, FRG1, QRICH1, KHDRBS2, MBD3, RAD21, GRIN2A, FEZF2, KMT2C, CAMK4, GRM5, MTOR, CSNK1E, PHF14, HLA-DPB1, AGO2, PRKAR1B, GRID1, UBN2, CUX1, ZMYM2, EHMT1, HS3ST5, SLC6A3, NXPH1, STK39, CCDC91, SNAP25, NTRK3, MSRA, MTHFR, RFX3, CTNNA2, CHD2, NSD1, KIF14, IRF2BPL, CACNA1A, GLO1, NFIB, ANK3, TRIP12, DLL1, DRD2, SLC6A4, STYK1, DIPK2A, MED13L, DMXL2, GNB2, LIN7B, MBD6, DNER, KAT6A, CACNB1, INTS6, REEP3, PPP2R5D, DNAH10, MYO16, ATP6V0A2, PARD3B, YTHDC2, LRRC4C, RAPGEF4, XRCC6, TRAF7, SLC12A5, CACNA1E, ILF2, TANC2, KCNC1, VDR, VASH1, PLXNB1, CEP41, CNTN5, GTF2I, CTNNB1, EXOC3, EPC2, DLG4, KANK1, CSNK1G1, PRKCA, NIPBL, GALNT2, SLC1A2, INTS1, LRFN2, ARHGEF10, NTRK1, DPP6, PDZD8, HDLBP, CUL7, PTBP2, MTF1, CACNA1D, HIVEP2, ATP2B2, PPP3CA, MCPH1, TM4SF20, CPZ, TCF20, TBX1, MYH9, TSC2, SETD1B, CTNND2, PHF21A, MKX, SCP2, OR52M1, PPP1R9B, BIRC6, OTX1, CPT2, ZMYND11, LRBA, DNAH17, DNAH3, PRICKLE2, NFE2L3, PAPOLG, GRID2, RORB, SHANK1, ADCY5, PCCB, MUC12, CDON, SH3RF3, CACNA1C, CNTNAP5, FBXO33, MAST3, PTPRT, EGR3, NBEA, PREX1, SATB2, ABCA13, CHD9, PTEN, RFX4, SETD5, PNPLA7, AHI1, CDH13, P4HA2, ASTN2, GABRB3, NLGN1, MAP1A, COL28A1, RGS7, ELAVL3, CTNNA3, PHF7, ACTN4, CADM2, BRD4, ST8SIA2, SMG6, ACTL6B, GRIK3, KCNQ2, SEMA5A, ANKRD17, LMX1B, DENR, AGO1, EN2, BRINP3, VEZF1, DDC, KAT2B, TET2, DIXDC1, CCSER1, RAC1, AGAP2, STAG1, FAN1, RFX7, RELN, SYBU, FAT1, DYDC1, RSRC1, TSPAN17, ADA, AHDC1, GRIA1, PEX7, RALA, DPP10, CDK8, EIF4E

Column: 13148_2023_1519_MOESM2_ESM.xlsx-Table_S5-Unnamed_1
Genes (1593): LRRC9, SLC39A11, ISOC2, RTL1, ZNF598, CNOT2, NAT16, TMEM53, PLEC, ROBO4, TNFRSF8, TPRN, CTDSP2, KANK3, SLC36A1, SF3B3, MTHFD2, ANAPC2, RAB1A, GPR37, DYNC1H1, SUSD4, UBTF, TDRD9, ATP4A, MAX, CCDC57, SARM1, KLHL33, AKAP7, NDUFS6, SFXN1, NEU1, ZNF319, IQCK, CORO1C, SBK2, MEX3A, RLN2, GNL2, NDUFAF3, IER3, TMEM205, ALDH16A1, POP7, REEP4, PRRC2A, SNX14, MED18, DPAGT1, DPP4, TSC22D4, MOGAT3, RASGRF2, GPS1, HCRT, C2CD4B, HAVCR2, NLK, BRSK1, SCNN1G, SEMA4A, BTBD19, AP3D1, ENTPD2, SLC7A7, ATOSA, AGRN, NFIX, ZNF484, LRRC25, STX7, XKR6, TRAPPC5, UBE2QL1, PHETA2, MX1, ADCY9, ZNF248, RESF1, PRRG2, BCL7B, BEST4, GET3, NXNL2, ZNF839, CCL25, KANK2, HINFP, IRF7, YARS1, DNMT3B, MAPKBP1, SHARPIN, EREG, NSMCE2, FRA10AC1, SYT3, ERMP1, MAPK11, DNMT3A, TMUB2, FAM234A, CDC14A, USP19, SP2, LAMC2, GANAB, CDKL1, ATAT1, IL34, SP5, SEC24C, APOD, RHBDF1, ANGPT4, FCGBP, PFKFB4, CNP, PHF13, CDK4, USP54, GFUS, HOXC10, ARNT, APEX1, LRRC8E, SENP3, HSPB6, TRIAP1, CMPK1, UGT3A2, BTBD2, IFITM3, AAMP, SIK2, PDCD4, PHLPP1, HSCB, ALLC, CDC42BPB, KRT6A, PLEK2, TRAF2, BOLA3, EIF5A, DNAH6, ZNF532, KRT86, MYO5A, SLC11A1, GTPBP4, RNPS1, KLHDC7B, TNNI3, BICDL1, PLCE1, MTMR4, CCDC15, LRCH4, TCF23, RPLP0, TOR2A, DDR1, TLNRD1, ODAD4, KLK7, IHH, CATSPER1, INKA2, ABHD11, NGB, H3-5, RAB5C, ATN1, ARHGEF2, KMT2C, WDR83, CHCHD7, YRDC, EED, GFRA2, COL25A1, SIAE, HID1, CIB2, POU2AF1, DUSP16, SYT11, SCRIB, IREB2, HOXC12, BLTP2, TOR1AIP1, GCOM1, IGFALS, EFR3B, EZH1, XYLT1, ATP23, LTB, CORO7, CAP1, VPS13C, RLF, SLCO3A1, CD79B, RPL28, ARHGAP26, GNG13, TNIP3, SNX32, KIF1C, P2RX5, DGAT2, PLXNC1, PRR15L, APOB, NLRX1, ATL1, GDF5, CSRP1, PCDHB13, ABCB6, OSBP2, CBLC, KLHDC3, FAM53B, DALRD3, EXOC3L4, NHERF2, NRF1, THNSL2, ZNF850, PHOSPHO1, TMCC1, CAMSAP3, CD37, GMFG, DVL2, HSF5, PEX6, FCAR, NIPSNAP1, DHCR7, EPHA10, FHL3, PYCR1, PXN, B4GALNT4, LENG8, USP31, UBA5, SAMD4A, CORO2B, SCN10A, MUC12, MPST, ZNF790, PRKCSH, XRCC3, MTF1, OST4, VPS35L, EDARADD, CDKN1B, LMNA, POU2F2, FOXO1, FAM110A, TMCC2, QPCT, MANSC4, GORASP2, RANGAP1, KHDC4, ERF, ZNF784, TMEM88, ZBTB4, PHRF1, DNAJA4, BMAL1, WDR90, AVIL, PCDHB16, CHMP6, PDE5A, ATXN2, PAXX, SHBG, PAX8, SYNGR3, SLC35G1, IGFBP2, IER5L, LHPP, RTEL1, ITGA4, AK2, HES3, ASIC2, HCN3, PTGER4, NLRP6, PCYT2, AIRIM, DNAJC8, ZP1, FAM219A, SMG9, RPS2, PCK2, CREBL2, SPPL2B, HSPA8, PPP1R13B, CHTF18, NOL9, CXCL16, ESPN, AXIN1, ADAM28, SNAP29, KAT5, CIC, SRD5A1, ARRB2, TCF4, SNRPB, SLC35E4, ZEB1, SLC22A6, TMEM63B, CLDN15, CLTCL1, LMO1, TNPO2, WNK4, CYP46A1, EMG1, MGAT1, TNNI1, INTS1, WDR82, NDUFV1, RHOBTB2, CYP4F11, MLST8, NEURL4, QRICH1, VAC14, NOXO1, SAMD11, CACNG8, ATP6V0A1, PCDHB15, ZNF526, UAP1L1, MINK1, PITPNM1, TRAM1, TEX101, MCM5, TNXB, UBXN7, MIIP, RUNDC3A, CSHL1, ABI3, RNF5, SEMA5B, FYCO1, TMEM63C, METTL27, SLC1A4, CCDC97, COG2, KNOP1, DMXL2, FAM171A1, CRABP1, RNF220, EVX1, DAD1, S100A13, PCDHB1, FCSK, HTR1B, AGFG2, JAM3, MRGBP, TNFRSF10D, ANKZF1, WDR20, STAB1, ENTREP3, BPTF, COCH, TIMM44, WBP1L, ZMYND15, LRRC45, BSCL2, MOB3A, KLF6, FZD2, DHPS, OR10H2, ERO1B, ZNF844, STUB1, LIMS2, CHPT1, PHPT1, TENT4A, EHMT2, CLEC9A, CENPM, PPM1G, ATP1B2, HES2, JPH3, ADGRB2, CAMK2G, SNAP23, SF3B6, NUF2, STAP2, INHBB, UEVLD, KMT2B, SPOCD1, CADM4, DRD4, RSL24D1, STARD9, CHRNB1, LARP4B, MCOLN1, GNPTG, FGFBP2, CCR7, MUS81, DYRK4, ME3, CDC42EP4, SIGMAR1, MYADM, DNAJC13, GPR137B, RSPO1, GSN, FLT4, ZNF613, TNS1, TST, TMPRSS6, DISP2, CABP1, DUOX1, TEAD4, RAB17, PTCH2, FERMT2, SLC34A3, BICD2, CHI3L2, CACNA1H, IL2RB, SLC2A7, PTCD2, RAB25, P2RX6, POLR2A, CD8A, FGF11, PROSER2, DCAF6, HRAS, FKBPL, TIPARP, TRPM1, EEF1AKMT2, TMEM145, THYN1, MRPS34, FAM167A, MMP10, DDAH2, LIG4, SCAMP4, CARNS1, ZNF574, ZSCAN31, MTMR11, SKAP2, AKAP3, DNAH2, C8G, SLC6A19, RELA, HSPA1L, LENG1, CAPN15, PCNX3, SLC52A1, MDGA1, FBXW7, UBXN1, PRMT2IP, VWA7, KATNB1, IL11, ZNF581, ANKMY2, STMN3, FBN3, NIBAN2, AKAP12, SLC6A18, SBF1, SACK1H, TSEN34, KDM3A, MYBPC1, ZKSCAN3, RP1L1, FGFRL1, FBXL18, RNF10, FAM228B, SKIC2, FAM32A, RSBN1, SASH1, NLRP2, CHD5, CLSTN3, NOP56, EGFL8, LTF, NRG2, MYORG, SLC39A14, SPPL3, TRAF7, ATP6V1G2, FBP1, VARS1, ZSCAN18, LAMB2, RPL3L, ATF6B, TNFSF12, PEPD, ZNF382, TMEM175, ZKSCAN8, KRT5, OLR1, TUBG2, RBP4, ZER1, LCP2, PLA2G1B, PRKCG, PCGF3, DLK1, EMILIN1, RNF19B, CLCF1, INTS3, CLIC5, TMEM91, SLC25A1, HSD17B1, CEACAM16, SMKR1, THAP7, PSMD6, NCOA2, MUC4, PTPN13, USP37, APH1A, PERM1, SHANK2, TGM6, ANAPC16, KRT80, NHERF4, CTDNEP1, ANKRD63, METRN, CFL1, RIMKLA, POLR3D, DNAJB12, SLC12A7, DPP8, IDH3B, CLP1, PPP1CA, C19orf18, BCL6B, CDK15, C2CD2L, EP300, TGFB1, TSPAN1, BLM, BAG6, NOL10, MLPH, C1QTNF8, ANKRD33, P4HB, YWHAG, CATIP, CDH23, MED26, RYK, PHYHD1, ABHD13, ZNF575, CLIC4, ALYREF, BANF1, AFAP1L1, TAF6L, GABARAPL1, PCDHB14, ABCG4, TRAF3, RSRP1, GPR153, ELAVL1, LAIR1, CEP131, RNASEH2A, PRF1, GUCA2A, PTPN22, CEP55, CCN1, DUOX2, ARPC2, SMIM45, COPS8, FES, LY9, ANGPTL4, SH3BP5, NAT1, PLA2G12A, SLC25A18, FBXW9, TUB, AZIN2, CYP2S1, TRIM8, CABP2, TSKS, PSMC3IP, TRIB2, CABP4, CLK2, EXOSC7, RCAN2, OSBPL7, SNRPF, CHCHD3, E2F5, HOXC6, RXFP4, TUBB4B, ENTPD1, B4GALNT2, SART3, EEF1E1, ITPKB, FCER2, GCDH, PSEN2, CEP295, NAB1, CNTFR, WASHC5, HASPIN, PEF1, PHACTR2, VTI1B, ZNF836, ITGB1BP1, KRTCAP2, CUX2, CARS2, MINDY1, SMUG1, FBXL16, ZNF444, NPHS1, DIDO1, SLC4A5, CRMP1, TNK1, LGALS13, PSD4, KCTD11, SLC3A2, TMEM185B, NODAL, ZNF655, SPARC, NRARP, ACLY, HSPA1A, RAMP2, RNF207, WDR35, WSCD2, SSR2, RTBDN, KDM2A, TEX2, NHSL3, ZKSCAN5, ANKRD44, TOR1AIP2, ATF6, IL17B, XPO7, PCDHGA1, SCN5A, COQ5, SF3A3, FOXN1, CLDN7, PCDHB2, PPP1R13L, CARMIL3, CTNNA2, ZNF257, CDHR5, INTS10, ERCC1, RANBP6, AMZ2, EPN1, SSC5D, GRN, ZNF23, PHF23, TAL1, ITSN2, ZNF649, VSTM1, UCN, MTREX, SSBP4, CST6, CYP2A7, GPAA1, TTN, DLL3, HOXA11, GTF3C2, MFSD1, HSH2D, OXA1L, TBL3, BCL3, TEAD1, NNMT, PRDX2, RNASE9, ZCCHC14, DYNLT4, SETD3, RNASE4, KRT72, TFR2, NEUROD1, ACAP1, FAM185A, PPP1R10, BCS1L, FBXL13, FLT3LG, PNKD, LRRC8A, SOX8, SOX7, PPT2, SPAG7, PLXNA2, ABLIM1, COQ8A, FLNC, SLC19A1, ENTPD8, SPMIP6, PRR36, XCR1, PLAUR, MRPL14, RAB20, KCNN4, P4HTM, RPRD2, ATXN7L3, SLAIN1, METTL1, SLC26A1, SART1, LTB4R, RAD9A, TMX2, HERPUD1, ADAR, ZFYVE21, HPCA, SLC17A7, DYSF, FYRD1, CCL2, RUSC1, EFNA1, ERN1, NPRL3, PTAFR, TERT, EDEM2, FGF1, RSKR, FARP1, LY6G5C, SDHAF1, IRX4, RSPO4, KLHL17, NELFB, SERPINE1, TPM4, SSTR3, MSANTD2, DDX19B, DENND3, CYC1, SHCBP1L, RAD51B, PDE4C, SMAD9, DNAJC7, CALCOCO1, SHANK3, UBE2L6, TOB2, TULP3, NT5E, ACTR1A, SPACA6, LIN7B, EPB41L2, FAN1, CLEC4G, C1orf159, BCL6, PCBD1, TINAGL1, PKP3, VPS26B, B9D2, PRODH2, UNC45A, AAGAB, MYO1F, TNNT2, EFEMP2, CLIC1, PTDSS2, MUC1, KLHL42, CYP1B1, WDCP, MOB1A, EID2B, EFCAB12, AMOTL2, PDIA5, EYA3, SLC16A9, ZNF142, FOXI1, PUF60, LAPTM4A, DNASE1L2, MRPS18B, RHOT2, PSMD4, ASGR1, ZNF253, ZBTB7A, KCNAB2, PCDHA9, ACTN1, SEC14L6, CA14, MELTF, ZGPAT, VIPAS39, ESAM, PON2, ZNF395, ENO3, L3MBTL2, PPP1R18, WHR1, CPSF4L, SSTR2, WDR88, RNF31, RBM20, HAUS2, CIMAP1B, ZSCAN5A, TGFBR3L, EPO, ALDH7A1, CIMAP3, A3GALT2, DUSP6, CACNG7, BACE2, ASCC1, TNF, CMKLR2, MMP14, KRT7, ARHGAP33, MCRIP2, IFT122, ESCO2, RHO, ANKRD10, SEPTIN9, CTNS, EDNRB, MICAL2, GPR6, SLC44A4, UNC5B, TYRO3, PIGQ, SLC25A44, PRKAA1, HOXC5, SCAND3, ZNF628, UPK1A, TRPC1, TBX21, NCKIPSD, GPATCH8, GPR161, KDM6B, ADORA3, ZNF362, SHF, TGFB3, AGBL5, PHF5A, RBFOX2, ERGIC3, ACVR1B, SCN11A, U2AF2, DOK2, XPNPEP1, PAK6, PRRT1, MEGF8, NPAS1, DOT1L, HSPA1B, KHDRBS3, PHGR1, MIGA2, MAP3K11, PTGDS, NRDE2, LUC7L, TMEM135, NR4A1, DOCK9, PRKD3, ITGAM, LIPE, WDR97, PSME2, METTL24, AJM1, TSR3, SLC22A8, TMEM190, FAM111A, FASN, PMPCB, NADK2, TOR4A, CLC, MPDU1, CNGB1, DMPK, USP2, MOBP, DYNC1I1, NAXD, ZNF568, RANBP17, CXCR2, LNX1, GPANK1, INPP5B, HSPBP1, SPSB3, NOP9, HOXA2, SAMD4B, METAP1, EVI5L, DHX16, RAB8A, GRK2, GFER, EEF1A2, JUN, TRIM62, PRR3, CDC40, HMOX1, WASF1, EDAR, TMEM238, DTL, CCRL2, AGPAT1, FLOT1, HOXA4, GPSM3, ACADVL, C2orf81, FBLN1, ADM2, RABL3, PLEKHG5, IFT27, TSC2, TACSTD2, TTC33, MYOZ1, GFM1, PLGRKT, RBM12B, PGPEP1, PLPPR2, GSK3A, KCND3, PLXND1, PEBP4, PBX2, SLC12A3, IQCN, PBX3, PLEKHG2, PALD1, LMTK1, SLC24A1, SLC46A1, KIFC3, DOLPP1, NKIRAS2, TBX5, ADAMTS10, PROC, PKN3, RASD2, LST1, ZNF436, WIPI1, KCNQ2, MAP2K2, SHANK1, ZNF524, IL1RN, HLA-DRA, SEPTIN3, SLC6A3, AGAP2, SP6, MANEA, MAP3K21, ADGRG1, DOCK6, LRIT3, SNTB1, TMEM270, UFM1, ZSWIM8, ABCA2, TEX14, CYP2F1, MYSM1, RUVBL1, MYOF, SIGIRR, SCRT2, ROBO3, SGPL1, CSDC2, C18orf63, BEST2, DLG4, MPPED2, DNASE2, PSMG3, SLC38A10, SUPT5H, PENK, TLE1, OLFML2B, CPO, GTF2H4, COG1, RTN2, DPRX, MAPK15, NDNF, NISCH, TACC2, KRT74, CREB3L3, SUFU, SLC2A9, EPOR, EEF2, CCDC85C, ARHGAP35, ZDHHC12, SSNA1, RMND5A, HNRNPUL2, RUNX3, CNTNAP1, JUNB, TNFAIP2, PLSCR4, POMC, NRGN, PLEKHO1, ZNF513, NLGN2, SORBS1, FZD3, BNIPL, IGF2BP1, MSI1, KCNK13, WDR37, MTAP, SUMO1, MAPK12, PCDHGA8, GSDMD, PRDM5, UBE2S, TUBA4A, PRSS23, HDAC5, PSD, SRSF10, KCNK1, TMEM102, MESD, CACNA1C, DDAH1, KPNA2, SH3GL1, GMEB2, ZBTB46, PRKAR2A, CAPN9, TTYH1, ARL11, H2AX, KCNIP1, NFKB2, RUFY4, FLI1, ANXA5, TNFRSF10A, HPCAL1, PHACTR4, IQANK1, TEF, LTBP3, FBXL2, CHADL, LRRC59, HEPN1, AMH, TTC32, NPR1, INTS5, PIP4P1, PLOD2, PDK4, BID, CCNO, SLC45A4, CALR, SGCA, NFKBIL1, CASKIN1, ADD3, SNIP1, ANAPC11, PDE6C, MS4A10, PNPO, IP6K2, SYNPO2L, PRR19, SH3RF3, XYLT2, MRPL10, KPNB1, GPR152, ING1, TEX26, LMBRD2, RTF1, OS9, PPP2R5D, LRRTM1, OPA3, TAMALIN, LENG9, SDC1, HOXC13, EPS15L1, PKD1, KASH5, KLK5, HOXA13, APOM, PDE9A, BBC3, DHX58, FAM89B, RTP4, CAPN11, DNALI1, AKT1S1, UBE2I, ZNF343, HOXC4, ZC3H4, C2, ASH1L, PPCDC, PLSCR3, CAPN7, KLK11, SH2B3, ZNF20, TOM1, MISFA, PPFIBP1, EPN3, BCL2, ATP2A3, ZZEF1, CDC20B, ISM2, EID2, CEP250, IPPK, UBASH3B, XAB2, SLC2A4RG, STRN3, FBXL15, ZC3H7B, C11orf68, NPM2, HOXC11, TRIR, OGFR, MERTK, TP53, FBXO46, NOXRED1, TM4SF19, PSD2, CYP27A1, NEIL1, DLGAP4, FIZ1, ELFN1, MGLL, RPS7, MBOAT7, DHX29, VWA3B, ASAP2, C6orf136, ZFP36L1, RHBDL1, CFB, AHSA1, TBX19, DEDD2, PRODH, FGF17, PLEKHN1, MLC1, BAIAP2, MTMR10, MRPL28, ACOT7, CNOT3, PCDH10, ZNF625, VANGL2, SLC2A3, PPP6R1, NYAP1, HOOK2, BICD1, NFKBID, SYT5, FURIN, SH3PXD2B, GRIN2C, PROM1, GNL1, SUPT20H, SACK1C, ODC1, BUB1B, MAPK8IP3, IRS2, ZC3H3, GPATCH2L, SPTBN4, RAP1A, IGSF9B, FNDC9, HOXA1, CHURC1, HAS1, PHLDA3, KRT20, USP6, PANX3, EIF2AK2, HAGH, TGFB1I1, KCP, CAMTA2, LMCD1, NCAPD3, MOXD1, WNT6, NRROS, LRRC20, PTPRB, ANP32E, STXBP2, FARSA, CLEC10A, OPLAH, LMF2, PHTF1, SPEM2, CORO1B, PTPRN, HOXA5, LSM2, IFITM1, E4F1, KCNN3, PTK6, ZNF229, KCNA6, ZNF366, VARS2, HOXA10, MED29, BMF, CGNL1, SMARCAL1, SLC25A39, FNTB, SERINC2, GLDN, POMGNT1, GIGYF1, IDUA, ALOX12, KLF7, RASSF8, ZNF136, SMCO4, GABPB2, FIGNL2, NAPEPLD, PKLR, FFAR4, PHLDB3, KCNK7, SLC4A4, NADSYN1, KMT5C, ABLIM3, GJC3, SYCE3, AP1M1, SDK2, EPS8L2, NSMAF, PSMB6, KAT2A, VCAN, BAHD1, MGA, WWTR1, SLC29A4, SLC52A3, SAPCD2, THBS3, RPTOR, ACSF2, HMCES, RAB27A, MYCBPAP, ZNRF3, IGSF22, CPSF3, CELSR1, FXR2, ZNF709, PCDHB3, POC1B, LMF1, SMAD3, SPRY4, KRABD5, SLC6A16, RAB40C, CCDC106, TMEM132A, FAM163A, PHLPP2, SVOP, CNTRL, TRAPPC4, PRKAR1A, CTSW, HRH2, RNASEH2C, ZNF865, ACO2, ETV6, PACS1, COL6A3, TGM3, HCST, UBTD2, TNFRSF10B, NOTCH4, CYP26A1, TNFRSF25, ETS1, TMC5, WIPI2, MTSS2, MAPT, TERB2, NELFE, IRS1, SHISA7, ITPKC, RAB3A, AIFM3, CCR10, FAM89A, OVOL1, HNRNPM, RGS11, LTA, TNRC18, HLA-E, MAP2K7, RPL22, JUND, TRIM46, SV2B, NXF1, RPSA, WRAP53, MAN2A2, MPIG6B, TEP1, SNRPA, PIK3R1, MDC1, COQ8B, BAZ1B, CSNK1G2, CCDC6, PIK3R3, CXXC5, STAT3, EXD3, MAN2B1, ITPKA, GABARAP, DXO, LYSMD1, TEKT1, DNAJC5G, NTHL1, TRPC4AP, DRAM1, NOS1AP, ZFP36, DPM3, TMEM92, STXBP5L, GTF2E1, PNPLA6, ATXN10, CLU, RHNO1, LRFN3, UQCRC1, RANBP2, RNF223, HAGHL, HOXC9, GARIN5B, INO80D, TAS1R1, ARPP19, ZNF232, SH2D3C, ATG101, ZNHIT1, TTC21A, CCR3, GPX5, MAPK8IP2, H6PD, ZNF461, KLC1, C5orf58, SLC29A3, TSBP1, CD84, ADCY5, ZNF518A, PTHLH, CLIC3, PEX5, DNAH1, ARRDC3, GRIN1, DPP7, GABRP, DNTT, SUN5, TUBG1, NUP188, FAT2, SPTY2D1, SKIC8, MAST3, SDCBP, TMEM67, RETREG1
